Paper: PMC7451816
Source: Rummagene, which extracts columns of genes from supplementary tables. Genes are given as human symbols even where the study used another organism, and not in the table's order.

Column: main.nxml--AD
Caption: The resulting PDR contained products of prominent deterministic and susceptibility genes of major ND (**Table 1**)  Sub-PDR associated with Alzheimer's (AD), Parkinson's (PD), Amyotrophic lateral sclerosis (ALS) and Huntington's (HD) diseases. Gene names are used; numbers correspond to the position(s) of non-conserved cysteine(s) in the human query sequence (as they appear in Uniprot database)Gene nameSH3BP2CARD16FAM193AFAN1HTTHIP1MTMR10PRNPSETD2SQSTM1TAF1ZDHHC13ZNF395
Genes (42): ABCA7, PRNP, APBA3, MS4A6A, SQSTM1, STH, FLNA, GSAP, SPHK2, AATF, ABI3, THOP1, CADPS2, APBB3, CES1, PTPA, INPP5D, CDC25C, NLRP3, BPTF, CAMKK2, DSG2, TSHZ1, TMF1, CASS4, CTSD, SV2C, APOE, TTC3, CAST, C20orf203, ASAH2, PIEZO1, SLC30A6, CALHM3, NME8, CDC25B, TSHZ3, RIN3, HSD17B10, DPYSL2, NUMB

Column: main.nxml--ALS
Genes (35): POR, HLA-B, FOXRED1, MTFMT, PIK3C2A, VPS13C, FBXO7, NOS2, PDE8B, GATD1, PRKN, WASHC2C, NDUFB8, SQSTM1, POLG, TMEM175, LRRK1, WHRN, BCKDK, PINK1, NLRP3, TFB2M, NBEAL2, INPP5B, ATP10A, ITGA8, PLA2G6, NDUFS6, NDUFAF5, MCCC1, SREBF1, PIEZO1, GDI1, DNAJC13, NDUFA9

Column: main.nxml--Unnamed_4
Genes (20): DNAJB2, SQSTM1, CASP10, SOD1, PON3, BPTF, KIR3DL2, FLACC1, TRAK2, NEK1, ALS2, ICA1L, CHRNB4, CDK15, CFAP410, SETX, NBEAL1, CCNF, OMA1, PARD3B

Column: main.nxml--Unnamed_6
Genes (13): ZDHHC13, HIP1, CARD16, PRNP, FAM193A, FAN1, HTT, MTMR10, SETD2, SQSTM1, ZNF395, SH3BP2, TAF1
